Source: Rummagene, which extracts columns of genes from supplementary tables. Genes are given as human symbols even where the study used another organism, and not in the table's order.

Genes (6): VEGFA, PLCG1, CDC25A, CCND2, AKT3, CCNE2
Column: 6604948a.nxml--Unnamed_0
Caption: genes from each pathway and compared their expression levels in normal and NPC samples (**Table 4**)  Targets selected for validationSymbolCCND2CCNE2CDC25AAKT3PLCG1VEGFA

Paper: PMC2661776
